Paper: PMC13513118
Gene lists read by software from the paper's tables and supplementary files (Rummagene). Names were converted to human gene symbols, whatever the organism studied; row order is not kept.

Column: v1.xml-Table_1-RASopathies
Genes (16): BRAF CBL EPHB4 KRAS LZTR1 MAP2K1 MAP2K2 MRAS NRAS PTPN11 RAF1 RIT1 RRAS2 SOS1 SOS2 SPRED2

Column: v1.xml-Table_1-Genes
Genes (5): BRAF HRAS NF1 RASA1 SPRED1

Column: v1.xml-Table_2-Algorithm-Suggested_Gene
Genes (5): HRAS LZTR1 NF1 PTPN11 SOS1
